Paper: PMC12884683
Source: Rummagene, which extracts columns of genes from supplementary tables. Genes are given as human symbols even where the study used another organism, and not in the table's order.

Column: br-24-03-02112.nxml-Table_I-Gene_symbol
Genes (30): ANLN AURKA CCNB1 CDC20 CENPF CKS1B CKS2 DNMT1 EIF5A HMGB1 HMGB2 HNRNPAB KPNA2 LDHA LMNB1 LMNB2 MKI67 PCNA PSAT1 RANBP1 RRM2 TCOF1 TK1 TOP2A TPX2 TUBA1B TUBA1C TUBB TUBB4B UBE2S

Column: br-24-03-02112.nxml-Table_II-Gene_symbol
Genes (27): CCDC80 CLDN1 CLU CTSF CYBRD1 DHRS3 FBXO32 FYB1 GLUL ITGB8 KLHL24 MMP1 MMP10 MMP12 MMP13 MMP3 MT1E MT2A NATD1 PIK3IP1 PLEKHA6 PTGES TG TIMP3 TNFSF10 TP53INP1 TXNIP

Column: br-24-03-02112.nxml-Table_III-Unnamed_1
Genes (38): ASPM AURKA AURKB BIRC5 BUB1 BUB1B CCNA2 CCNB1 CCNB2 CDC20 CDCA8 CDK1 CENPA CENPF CEP55 DLGAP5 KIF11 KIF20A KIF23 KIF2C KIF4A MELK MMP1 MMP10 MMP12 MMP13 MMP3 MT1E MT2A NCAPG NUSAP1 PBK PLK1 RRM2 TIMP3 TOP2A TPX2 UBE2C
